Source: Rummagene, which extracts columns of genes from supplementary tables. Genes are given as human symbols even where the study used another organism, and not in the table's order.

Genes (15): HK1, SPP1, GAPDH, RUNX2, SLC2A1, PFKP, PKM, SLC2A4, BGLAP, LDHA, BMP2, ENO1, HK2, PDK1, G6PD
Column: 41523_2023_Article_598.nxml--Target
Caption: system (Bio-Rad). The expression of genes was normalized to the expression of GAPDH, and **2**  Primer sequences utilized for qRT-PCR analysisGAPDHBMP2OCNOPNRUNX2ALPPFKPGLUT1GLUT4G6PDHK1HK2MCT1MCT4ENO1PKM2PDK1LDHA

Paper: PMC10643473
